Paper: PMC8239392
Gene lists read by software from the paper's tables and supplementary files (Rummagene). Names were converted to human gene symbols, whatever the organism studied; row order is not kept.

Column: Table_1.XLSX-Structural_Variant_Analysis-GENE_SYMBOL
Caption: 2008. Herein, we describe three genetically characterized cell lines derived from MCF10A-TAZ mammary tumors (**Supplementary Table 1**)  Click here for additional data file
Genes (73): ABCA6, ABCC12, ADAM22, ADAMTSL3, ADCY4, ADGRV1, AGL, AMOT, AOC2, ATP13A2, BRD3, CARD14, CHD1, CHD7, CHST13, COL11A1, COL6A3, CREB3L3, CRTAC1, DDX54, DNAH10, DNAH9, EFS, FAM135A, GABRB2, HYDIN, IL6R, KIAA1549L, KL, LMF1, LNX1, LYPD4, MRPL21, NDUFS2, NF2, NPEPL1, NTRK3, PCDHA13, PCDHGA5, PCSK4, PGLYRP4, PIK3C2A, PLS3, PPP2R5D, PSG1, PTCH1, PTPN12, RBPJL, RGS12, RGS9, RMDN2, RPAP2, RXFP2, SAMD9L, SLC24A5, SLC8A3, SMC6, SPHK1, STARD13, STARD8, SYNE1, TARS2, TBC1D25, TFR2, TGFBR1, THOC2, TNIP1, UNC5D, UPRT, XBP1, ZNF226, ZNF276, ZZEF1
